Paper: PMC8481236
Source: Rummagene, which extracts columns of genes from supplementary tables. Genes are given as human symbols even where the study used another organism, and not in the table's order.

Column: 41467_2021_25991_MOESM10_ESM.xlsx-Figure_S3D-Unnamed_0; 41467_2021_25991_MOESM10_ESM.xlsx-Figure_S3E-Unnamed_0
Genes (6): C12orf57 C2 C3 C4A C5 C6

Column: 41467_2021_25991_MOESM10_ESM.xlsx-Figure_S3G-Unnamed_0
Genes (7): C12orf57 C2 C3 C4A C5 C6 DIO3
